Paper: PMC6675628 (part 1 of 7)
Source: Rummagene, which extracts columns of genes from supplementary tables. Genes are given as human symbols even where the study used another organism, and not in the table's order.

Column: NIHMS1525286-supplement-Sup_Table_7.xlsx-Summary_filtered_SNVs-GENE
Caption: genomic alterations were quantified independently in the human single cell data sets (Extended Figure-10, **Supplementary Table 7**)
Genes (18): AKAP1 CUL1 SRPK2 TRIM27 ADK STT3B ERC1 PDCD6IP DNAJB11 DNTTIP2 PTPRN2 PALS1 PDZD7 IFT74 BHLHE40 ARID4B METAP2 DOCK4

Column: NIHMS1525286-supplement-Sup_Table_6.xlsx-PFA-Gene; NIHMS1525286-supplement-Sup_Table_6.xlsx-C-PA-Gene
Caption: matrix. Complete gene signatures and inputs can be found in Supplementary Table 5 and **6**
Genes (10): EDNRB FABP7 SLC1A3 ALDOC LUZP2 SPARCL1 FOS DBI PTN NDRG2

Column: NIHMS1525286-supplement-Sup_Table_6.xlsx-G3-Gene
Caption: matrix. Complete gene signatures and inputs can be found in Supplementary Table 5 and **6**
Genes (10): RRM2 SFRP2 IGDCC3 CRABP2 NPM1 ID3 HMGA2 LDHA PKM ANP32B

Column: NIHMS1525286-supplement-Sup_Table_6.xlsx-G4-Gene
Caption: matrix. Complete gene signatures and inputs can be found in Supplementary Table 5 and **6**
Genes (9): GAP43 NEUROD6 EOMES SNCA NEUROD1 STMN2 NNAT CBLN1 ZIC1

Column: NIHMS1525286-supplement-Sup_Table_6.xlsx-SHH-Gene
Caption: matrix. Complete gene signatures and inputs can be found in Supplementary Table 5 and **6**
Genes (10): NKD1 NFIA CD63 ATOH1 NRN1 HEY1 TLX3 SELENOM BARHL1 MFAP4

Column: NIHMS1525286-supplement-Sup_Table_8.xlsx-UBC_genes_in_G4-Gene
Caption: are in fact transcriptionally more similar to the GCP lineage than the UBC lineage (**Supplementary Table 8- tab 5**)
Genes (182): NEUROD6 VASH2 MEIS2 SYT4 CADM2 SCAMP1 HPCAL1 ATP1B1 HMGCS1 LRRTM2 XBP1 KLC1 CHL1 SCAPER PKIA NEUROD2 KCNA1 ZNF804A BBLN TSPAN7 NNAT CKB EOMES LSAMP CIRBP APLP2 CAMK2N1 ANKRD12 PRMT2 DBN1 NDN GRIA2 BMERB1 SORBS2 PAFAH1B3 SQSTM1 NAP1L3 MAP2 CAMK2D TANC2 EVL PJA1 YWHAG KIF1A MAPRE3 INA ATP6V0B MAPT TSPYL4 ACAP3 WDR47 GNAO1 EPS8 GPM6A LRPAP1 GRB2 KIDINS220 DLGAP4 CADM3 PEA15 CDO1 UNC5D ATP9A RPH3A TTR CXADR ANKS1B SLC22A17 CALM1 CMIP SMIM14 CHGB VSNL1 MYT1L FRMD4B PCLO PLK2 CITED2 SBK1 SMARCA1 DCX RALYL KIF5C TUBA1A MKRN1 MGST3 STMN3 SFXN3 KCNIP4 GDAP1L1 CELF3 UCHL1 ZNF428 ANKRA2 IRF2BPL MAGED2 MLLT11 PFN2 DNER PAK3 KDM5B AK1 CNRIP1 CACNA2D1 AP1S2 TUBB2B PARP6 MBNL2 BLCAP CDK5R1 TMEM150C STMN2 IDH1 NAPB SEZ6 ELAVL4 TAOK3 LBH RSPO2 CNTN1 RUNX1T1 RUFY3 ATP6V0E2 SSTR2 GRINA LMX1A FLOT1 DPYSL3 TUBB2A CPE EIF4A2 LRP1 ATP6V1E1 VAMP2 MAP1LC3A SH3BP5 ARPP21 PCSK1N NAGK CELF4 APLP1 KLHDC8A SYP GABRG2 MAP1B PHYHIPL RBFOX2 MAP6 SEZ6L2 CHCHD10 PSAP CDKN1A SCN3B MAP9 INPP5F TCEAL3 KIFAP3 ATP6V1G2 SERINC1 TIMP2 CHN2 PEX5L RTN1 RAB6A SOX4 THRA GDI1 DPP6 CHGA OLFM1 NREP ATP6AP1 CYFIP2 GPRASP1 PMVK PAK1 GAP43 BAIAP2 PCP4 WSCD2 MGAT5 DPYSL4

Column: NIHMS1525286-supplement-Sup_Table_8.xlsx-GCP_genes_in_G4-Gene
Caption: are in fact transcriptionally more similar to the GCP lineage than the UBC lineage (**Supplementary Table 8- tab 5**)
Genes (308): KIF22 SPC25 HJURP KIF20A KIF18A CENPW KNSTRN NUSAP1 CNTLN SKA2 RPL12 CCNA2 NUCKS1 GPSM2 PCNA TYMS AURKA DTL CENPU WDR76 KIF14 BARD1 TMPO CDK1 CHAF1A NASP TROAP CKAP2L TMEM237 ITGB3BP SNRPA1 CADM1 SPDL1 ZEB2 NFATC2IP MCMBP STK17B NEK2 FBLN1 MNS1 CSRP2 PHF21B BRCA1 MCM4 SMC2 TTF2 GTSE1 CENPM CEP57 GMNN B2M RND3 CKAP2 KIF11 CCDC77 TUBB4B NAA50 NDE1 FEN1 BIRC5 CDK4 CEP55 ATP1A1 GINS2 ESCO2 SMC6 MDK LSM5 HMMR SMCHD1 IDH2 RAD51AP1 CDKN1B CCND2 BRCA2 RFC1 H2AC20 MACROH2A1 DEK RRM2 MLF1 CKAP5 H2AZ1 CCNB1 MDC1 LIG1 BUB3 H1-5 TERF1 ANLN DIAPH3 RAD21 DNMT1 MCM10 UBE2T DLGAP5 PSRC1 RBBP7 TACC3 HMGN5 MIS18BP1 ADD3 PIF1 USP37 SET PABPC1 ZBTB20 CENPA HMGN1 CDCA5 KIF23 NFIA CDCA8 RRM1 RPS19 CDKN3 SNX5 CPAP RPS4X RNASEH2A CENPF SEPHS1 RACGAP1 RFC4 ATAD5 SLC16A1 SLBP STAG2 CDC25B CIT LGALS1 TPM4 CHEK1 SMC4 CDC20 DDX11 SRSF7 DNAJC9 NCAPH MCM7 HIRIP3 CENPC SHCBP1 CKS1B CDKN2C HDGF CDC25C EZR CNTRL SCAF11 MPHOSPH10 IPO5 CDCA3 SNRPB MAD2L1 LSM2 NCAPD2 SNRPG SSRP1 PRC1 UBE2C PRDX6 HMGB1 CCNB2 EEF1D CEP192 NDC80 KIFC1 ANP32E CCDC34 KIF20B DUT WDHD1 PRR11 ASPM KIF15 H1-4 ARL6IP1 SPAG5 MKI67 GNL3 MIS18A GAS2L3 ODC1 MMS22L CDCA4 PRIM1 PBDC1 LBR NUDT21 CD63 HNRNPD PKP4 PLK1 TK1 G2E3 PIM1 DKC1 DBF4 CPNE3 ARHGAP11A ATAD2 FOXM1 NR3C1 NSL1 CNBP NOP58 DTYMK HELLS CENPV MXD3 FAM111A ECT2 FKBP3 BRIP1 ANP32B SUPT16H HAT1 G3BP1 SIAH1 SOX9 CDCA7L TMEM97 MCM3 CCDC18 RBM15 KLF9 CDCA7 TPX2 FBXO5 RBBP8 JADE1 GJC1 LSM3 H1-10 NCAPD3 RPGRIP1 SMC1A BUB1 RPS12 CENPE SNRPF PRDX1 LARP7 CLSPN RPS27L SACK1D LSM6 STIL RANBP1 HNRNPF OIP5 RHOBTB3 ASRGL1 POLD3 RPA2 RIF1 TUBA1B CLIC4 CDCA2 PTBP1 NFIC MTRFR TIMELESS NUDCD2 TOP2A TOPBP1 CMC2 PSMC3IP CTCF EXOSC8 NUF2 INCENP NCAPG2 CDK5RAP2 BUB1B HAUS6 RAD18 ZWILCH CENPL KHSRP WEE1 LMNB1 DDX39A CENPK HMGB2 VRK1 RCC2 KDELR2 TTK CENPH RTKN2 PCNT CKS2 INSM1 VGLL4 EZH2 H2AX USP1 BLM SAPCD2 NCAPG RPA3 H2AZ2 TCOF1 KIF2C PBK WTAP

Column: NIHMS1525286-supplement-Sup_Table_4.xlsx-SHH-2-Unnamed_0; NIHMS1525286-supplement-Sup_Table_4.xlsx-SHH-2-gene
Caption: both tumor cell clusters, and non-tumor cell clusters (i.e., endothelium, monocytes/microglia, lymphocytes) (Extended Figure-6, **Supplementary Table 4**)
Genes (1684): NSRP1 RPSA CD99 TACC1 RACK1 RPA3 TMEM59 WSB1 CLTB MZT2B UQCC2 RRBP1 ANXA1 FOXM1 SYT11 KCNMB1 CD53 RPS4X IFNGR2 ARID4B EBF3 EDF1 RPS27L RPS9 CKAP2L CDK1 SEC62 NDUFA12 HLA-DMA RBM8A NPC2 CD74 COX5B ATP5MG SYPL1 ELOC CDKN3 CENPF PBK PPP3CA ATAT1 C1orf162 S100A6 UACA ZNF207 DUOX1 ZNF462 ATF3 NDUFA13 GRN COXFA4 COMMD6 UCP2 SYNE2 VMP1 H2AZ2 CKAP5 YWHAQ ABI2 RB1 NME1 MDK SELENOK HIF1A RPS3A CSF2RA RPLP2 GOLIM4 DDX3X CENPN TMSB10 COX6B1 IFNAR1 LPAR6 RND3 CEP15 IGFBP6 DKC1 RBMX OGN NHLH1 IFI27 NPDC1 COMMD3 PPIC YTHDF2 DRAM2 RPL35 IFI30 PSAP PSMC3 EIF1B RPL27A TMCO1 NDUFB5 SEC61G UBC PCBP2 CKB MFSD1 CANX MCM7 EEF2 BEX3 GNG4 CSNK2B DSTN PARK7 KIF20B STMN1 MYDGF ABCA8 CPE NDUFA8 EEF1A1 FOSB C6orf62 CGGBP1 REXO2 IFITM1 SELENOS RPS7 PAX6 FRZB HSPD1 PAFAH1B3 BTF3 ERGIC3 RPL23A NDUFS5 MRPL55 ZFP36 UCHL1 NUF2 TTLL7 CBX3 CNIH4 OSBPL8 SPAG9 SUMO1 FBXO21 FABP5 FHL2 HNRNPF TPX2 DGUOK SELENOH CCDC167 MACROH2A1 PSMB6 CIP2A NDUFB1 BCL7A LTA4H ENAH AKAP13 HNRNPAB LBR MORF4L2 PPP2R5C KIF1B CPNE3 DDX18 SERPINF1 DLGAP5 VAMP8 RPL26 PSMB2 IER3 HNRNPA0 ABCA9 NDFIP1 RABAC1 SNU13 CAVIN1 RGS3 G2E3 PLXDC2 PTGES3 TFAP2A RPS29 EVL ABCA6 OCIAD2 LGALS3 RGMB ARRB2 USP53 AMER2 COL6A1 LAMTOR1 SMC2 CARD16 GSTP1 DDX5 COL1A2 RAB5C MS4A4A CCDC85B ZFAND5 CALR TTK RPS11 MRPS33 NDUFS2 KLC1 FUS COX7A2 FIS1 POLR2F DST CKAP2 TMEM160 KCTD12 CYP1B1 RNF13 FIBP NDUFA5 UQCRFS1 PPP1CA NID1 PLAGL1 SH3D19 RBM25 EIF5A ZIC2 DHPS FAU HMGB2 CARMIL1 NDUFB2 SYT1 RPS20 CFD IRF2BP2 HMGN2 ARPC5 ATP6V0E2 PKM ORC6 ALKBH7 SERPING1 DDT LAMB1 TFPI CCND2 TRAPPC1 TAOK3 CTSZ MT2A NDUFA2 COLEC11 PHACTR2 PRPF38B EIF4G2 TUFM PSMD4 SDC2 NRP2 DRAP1 ILF3 SGO1 RPL13 ANK3 MT-ND3 SMC4 NUDC SMIM26 SIVA1 NBPF10 HNRNPH1 CIAO2B VSIG4 NCAPG LARS1 LGMN PER1 GDI2 GMFG ISLR NEDD8 ATP6V1F TERF1 YY1 DOCK5 F3 ATP5PO GGNBP2 TM4SF1 CYCS ARRDC3 CYBA MTDH KIF22 PDIA6 CHD7 NUCKS1 SMARCA4 RSRC2 CCT5 CTSS IGSF6 MRPL23 PPIB ATP5IF1 MT-CO1 IFITM3 HNRNPM NSD3 PCNT MPLKIP ATP5MJ COX7A1 COX6A1 TAF7 FDFT1 GABARAPL2 NOP53 PABPC1 NMU HES1 SLC44A1 PAPOLA UFC1 ARHGAP29 GPBP1 HLA-DPA1 SRSF3 GPSM2 RPS8 U2AF1 RGS1 TMED10 POLR2J HLA-DRA MT-ND4L SKP1 EXOC3L1 RNF115 GPX3 SPCS1 FKBP1A LY96 LTBP3 GPX4 IFI6 SEMA6A ATP2A2 CYBB TTC3 JUN DNAJC9 LIPA ARF5 TMEM147 RPS15 CD37 OST4 OMD GNG11 SH3BGRL POGZ HCST MYEF2 KMT5A MT-CO3 UBXN1 DNAJC7 AXL ID2 RBMS1 BTG1 THSD7A TMBIM6 STAT1 HADHB BRK1 CDC20 COX16 CRISPLD2 COMT SVBP NUSAP1 PIF1 PA2G4 RNASET2 RPL22 ITIH5 COL15A1 KTN1 PRR13 SINHCAF NPM1 CWC15 DAD1 PPP1R15A AIF1 GRHPR CYFIP1 TMA16 LYZ PRDX6 ATP5MC1 ENY2 DHX36 CCN1 CXCL16 NFIB RAD21 HNRNPH3 MGST3 TMEM14C TPM1 TYMS NDUFB10 CCNB2 ATP5F1B CTSC PTTG1IP EZH2 GPM6A GYPC PFDN4 NASP XRN2 RDX CYRIB RBBP6 APOD MIS18BP1 GTF2A2 MTUS1 CLEC11A RBM17 A2M CDCA4 CAMTA1 CBX5 SEC61B CDK4 THOC2 CMTM6 C19orf53 PILRA RTN1 FN1 ELF1 TIMP2 HLA-A SSB RB1CC1 RARRES2 IGF2 PHPT1 POMP DNAJC8 CST3 CD163 RAB31 RPL18A PDLIM1 WASF2 NCOA7 HLA-DPB1 PSMA7 ATP5MC2 INA EVI2B JAML CAST SARAF KRT10 ARGLU1 NAA20 MRPL51 NEUROD1 CAP1 CSNK1E PSME2 CCDC34 ZNF704 UBE2S SOX4 LAMA2 PNRC1 YPEL3 MS4A7 ZEB2 EWSR1 RBIS PSMA3 OAZ1 ST13 MICOS10 MED28 FOLR2 RBP1 SCP2 RHEB DDX17 PIM1 PPT1 AURKB CTSH RPL30 CD52 SMS BASP1 TACC3 TRAM1 TPI1 INSM1 EBF2 PGAP1 RNPS1 LMAN1 TUBA1B FBLN2 PLK1 FYB1 PSENEN LDHB RPL7A ELAVL2 BARD1 INAFM1 MICOS13 TRIO SDCBP SUPT4H1 RANBP1 RPL24 KDELR1 RPL14 ITGB2 TMSB15A ATOX1 ASPN H2AZ1 ACP1 GSTK1 IFT57 CCT2 HMGN5 DYNC2I1 MLF2 SRSF11 C1QB TMED2 MIMS2 CENPW SKA2 AP2S1 TBCB HNRNPDL RCAN1 MTIF3 MARCKSL1 NDUFB4 AURKAIP1 COL5A1 RER1 CCN2 PSMA1 COX7B JKAMP YBX3 LMO4 VDAC2 GPX1 MT-ND5 SEC11A RPL32 SERF2 MT-CYB SNW1 DCTN3 MMADHC RPS12 MAGED1 SAP18 TCEAL4 HNRNPA2B1 SRGAP1 CDC42 CCT4 APLP2 TCEAL9 CNPY2 CALU EIF3M RNF130 KIFC1 TMEM98 TRA2B NHLRC3 ATP5F1E PPDPF NDUFS6 SRSF5 SRP72 VAMP2 PFN2 RAD23B SOSTDC1 PTPRCAP PCLAF LTBP2 PSME1 ACTR2 PNISR RPS24 CCNB1 GPSM3 MORF4L1 LGALS3BP RPL15 HSD17B11 NKTR BBX SNRNP70 TJP1 DAB2 HLA-B COX4I1 ARHGAP11A FILIP1L LRP1 EPB41L2 NACA SSR4 TMEM14A BANF1 SNRPF TMEM97 GAP43 TCEA1 EMC7 RPL41 XRCC6 S100A13 ASAH1 LSP1 SAMHD1 TMEM123 VAPA MLEC TMED9 ATRAID BTG2 GADD45G APBA2 LEPROT MEF2C MCM3 UQCR10 NDUFC1 RHOBTB3 MYL6B RPL21 CALM3 ACTG1 FKBP2 S100A11 APOC1 CDH15 ATP6V0E1 CCNI PRNP HLA-DRB1 RPL35A SNRPD3 MGST2 PRRX1 AEBP1 GSTA4 PRDX4 EMC3 RPL9 TAOK1 NDUFS8 MARCKS PRC1 LMNA KNSTRN GGT5 SPON2 SLC25A36 NAA38 PCM1 SH3BGRL3 B2M BTF3L4 SMC3 PDIA3 RPL18 ATP6AP2 JMJD1C LAPTM5 ZEB1 CCT8 MEIS2 NR2F1 SRSF2 RPL8 BRD8 C11orf96 EIF5 MDH2 MSR1 CALD1 RPL27 LHFPL6 MAGED2 IMPDH2 SELENOT TUBB2B TRAPPC2L SCPEP1 UBL5 CHMP1B MKI67 TMEM14B HTRA3 PLAC9 APP HMGN3 EIF1 RPS15A GNAQ EIF3J DBN1 PSIP1 STMP1 TLN1 IGFBP2 GSN S100A4 HP1BP3 PCMT1 KCNJ6 ITM2B CTSK CAMK2N1 NUCLEOLIN AP2M1 ELOB ATP5ME UQCRQ GDI1 GINS2 MYL12A LSM2 YWHAG MRPL33 SRRM1 SRI BUD31 EFEMP2 VPS35 FNBP1 OCIAD1 CSDE1 GBP1 OAZ2 S100A9 PCSK1N TM2D1 CELF2 UBA52 FCER1A SLC38A2 GTSE1 ATP5PD TUBA1A FEZ1 CD302 DBI DCN ANXA6 BEX2 TGIF1 ATP6V0B RPS10 MT-ND4 HNRNPD FBXO5 FUNDC2 SLIRP PSMC6 GRIA2 TSPAN5 IFITM2 PYURF MYH9 PSMD13 RPS14 LITAF KIF23 EIF3E MSI2 HERPUD1 CD63 CD81 CXCR4 RHOA TRA2A MFAP4 BAZ2B HSPG2 LSM7 TMEM176B MGP AHNAK LMNB1 P4HB TMPO ATP5MF NDUFB7 LGALS1 COA3 RPL10 CAMLG LAMTOR4 RUFY3 IDH2 JUND AP1S2 RGS2 CKS1B NCAPD2 RPS23 TM9SF2 HLA-DMB GLIPR1 EID1 FCER1G C11orf58 TUBA1C EMP3 PHF14 CARHSP1 RPS27 TMEM50A ECT2 TAF1D CDH11 HES6 UPF2 TIMP3 ZFP36L1 FIBIN MT-ND6 SET ARHGAP11B PTRHD1 RARRES1 RNASE6 ORAI2 IGFBP7 C1QC POLR1D ZNF738 HELLS AFDN NDUFA3 PGLS TMA7 PRKDC GAS2L3 HNRNPA1 GSE1 ADAMTS6 HLA-DQB1 PHB2 CTHRC1 SSR3 DCTN2 NHLH2 GNAS SFRP1 VIM NEK2 TMEM204 RPAIN EEF1B2 ATP6V1G1 RAB11A TMEM258 CHMP5 IFI16 UBE2K RPL38 PRDX1 PHIP ATP6V1G2 C1S PTPRS TOP2A CTSD KIF2C CUTA COL3A1 COL6A3 NDUFA6 SMOC2 SMDT1 PLD3 UXT EPC1 PTMA GATAD1 POLD4 PDAP1 CRIP2 VCL TCEAL8 MRPL43 SYP COPS6 CLDN11 SPC25 KMT2A UQCRB PRPF40A NDUFV3 BCL11A H1-2 CCL2 EIF4A1 TSPAN7 NDUFA11 RWDD1 FTL ATP5PF CREM GLRX TYMP MRPS5 MRPL20 SPARC ARF4 CAPZB GNG5 BUB3 NTRK3 MAD2L1 GPATCH8 ENO1 VPS28 COL18A1 ETFB VPS37B SRGN HHIP PHLDA1 IL32 HSP90AB1 MAP1B TOP1 DYNC1LI2 NSG2 ADH5 FHL1 SNRPD2 KIF11 ANAPC16 PODXL2 PCBP1 PRRC2C SERP1 CYB5A RPS18 TBL1XR1 TMEM167A SBDS PLAUR HMGN1 SNX3 RNASEH2C EAPP WDR83OS PYCARD SRSF6 KNL1 ZFP36L2 GORASP2 NUDCD2 CTNNB1 SIL1 ADM TALDO1 TROAP CLTA ZKSCAN1 RPS25 LIMA1 RBM3 PPP1R14A AP3S1 SSBP2 TSC22D1 FSTL1 ACADVL YBX1 EEF1D STAT3 PTPRE CALM1 CDC37 CAPZA2 KIF4A RAB2A AKR1B1 ORMDL1 RGS10 PTN ANP32B CENPA BMPR2 CLIC1 RPL6 ACTB PCNP CREB3L2 BNIP3L NDUFA10 DBNL TNS2 ADD3 NREP ARID5B ARLN RBBP4 RALGAPA2 FBN1 NFKBIA HSP90B1 CEP70 CD59 RAB7A TNRC6B RPN2 GMDS CTSF DUT VCAN LENG8 POLR2L FBL ITFG1 DYNLL1 ZNHIT1 ARL6IP5 EVI2A COPE RAP1A RPS26 TPM4 RPL11 TKT AKR1A1 LST1 KPNA2 HEXB SCG5 VSIR NICOL1 WIPF1 PAM HNRNPA3 RAB6A TPM3 BEX1 EIF4A2 CCL5 EZR SGCE COLEC12 KIF15 ITM2A SPCS2 PTGDS COL6A2 ARPC1B SF3B5 FBLN5 EPS8 KIF5C DEPDC1 CSF3R SLC38A1 RBFOX2 COL5A2 HEXA KLF6 KIF18A ERLEC1 DDX39A TCF4 MEAF6 LSM5 SRPX2 PRDX2 JUNB PIMREG HDAC2 MTPN FBLN1 GIMAP4 ARL6IP1 EBF1 TMEM50B SRSF1 TMSB4X EMC9 NDUFAF3 LSM3 SNRPB SFPQ UBE2T SEZ6L SOX11 FTH1 MAP1LC3B RACGAP1 CCNA2 SHROOM2 HSPB1 TGOLN2 YWHAB TUBB2A JPT1 RPS16 PRDX5 SCAF11 EIF3H SSBP1 LIMS1 ITGB1 NDC80 LHX1 ANGPTL2 TIMP1 CLEC2B CHMP2A SLC9D1 POLR2I GADD45B LDHA GNG3 CAMK4 CLEC10A SNX10 UBE2E3 ARPC3 CHD9 RSRC1 APEX1 KLF9 FOXP1 RUVBL2 TGFBR2 NONO CXADR UBXN7 NDUFA1 TRMT112 PSMB1 C1QA KNOP1 PSMB5 TYROBP UBB NUPR1 TTC14 JTB EIF5B COX5A IGFBP4 PET100 RPS4Y1 CENPK MRPS6 RPS3 FCGRT SAT2 S100A10 APOLD1 TERF2IP SRSF7 FKBP8 TXN PTCH1 CYB5R3 ISG20 CCNB1IP1 TPM2 EIF3G CD14 ELAVL4 PRKAR1A ARMCX3 PSRC1 GMNN JADE1 IQGAP1 CAPZA1 RPS21 RPL5 RPL19 MPPED2 TCEAL2 PTPRC MAP2 NOSIP KIF21A PIN4 FKBP5 CFH SNRPG RAMP2 CLIC4 CBY1 RPL29 PTMS PEG10 COX17 MAFB ZIC1 NFE2L2 GTF3A RPL4 ZNF428 CRMP1 FLRT2 ILF2 C21orf58 IFNGR1 TMEM59L RPLP1 MT-CO2 N4BP2L2 PFDN5 CKS2 NFIA PGM1 RPL36A PRDX3 LAMC3 YWHAE HADHA PFN1 CD68 VKORC1 TUBB SMIM14 RAN DDAH2 BLVRB PGK1 ZNF706 FGL2 APRT PABPN1 MRPL11 PRELP TAGLN3 IP6K2 LAMTOR2 MRPL57 GSTO1 SF3B2 OAT DYNC1I2 TXNIP PKIG BTG3 C7 FNBP1L RPL10A RPL34 RPL3 PGRMC1 H2AX OSTC SGO2 PCOLCE DAAM1 NR4A1 DDIT4 LAMC1 PRELID1 RBFOX1 NDUFS7 DLX5 DNAJC15 PSMB3 ELN VAMP5 CSTA UBE2D2 BGN SERPINB6 F2R ELAVL3 EGR1 LMAN2 CFAP298 TMEM219 ARL5A COL1A1 RTKN2 HIKESHI MZT2A ZWINT CD164 USP1 MYL12B CEBPD OLFML3 NDUFV2 ATP5F1C GPNMB LUM IGBP1 IGFBP5 LSM4 NBEAL1 RPS19 BLOC1S1 RGS16 SAT1 DEK EXOSC8 COX8A ITGA10 CIRBP COL4A1 SLC25A3 UQCRH H1-3 HNRNPR SF3B1 TSPO CBX1 CD47 APOE SON RPL12 STMN2 CENPU TCF25 EMP1 C1GALT1C1 PRR11 CDK6 ZFAND6 PSMC5 ALDOA TSPAN3 VCAM1 ATP1B3 NAP1L1 MEX3A PAIP2 SYNCRIP SNX6 DDX24 HLA-DQA1 RPS2 BBLN FAP TXNL1 RPL31 NDUFB6 PDLIM3 FAAP20 RPS27A RPL28 SFT2D1 PDCD5 PSMB7 ALDH1A1 RPS6 ENO2 ZRANB2 RNASEH2A LSM6 RHOB MSRA TIMM13 REL SPG21 VPS29 STMN4 ATP5MK RBPJ CKLF SVIL CSNK1A1 PPFIBP1 PQBP1 FXYD6 EMC4 TPT1 RORA RBM39 RTN4 SMAP2 KCNIP4 PPP2R1A AKAP12 GLO1 ITM2C ANP32E MS4A6A PHGDH SPI1 RHOG CFAP36 DPYSL2 PDLIM7 CALHM6 EIF3L HMGB3 DCAF7 CETN2 MDM4 MCL1 NDUFC2 GTF2H5 LAMTOR5 MZT1 TMEM107 COX7A2L TPR ATP5F1D TPP1 RPL13A PDE5A RTF1 UBE2D3 LAPTM4A SELENOM NSA2 OGA MLLT11 PLTP NR2F2 ZBTB20 PFDN2 TUG1 DTYMK PTTG1 COPS9 DNMT1 HJURP LCP1 RCN2 UBE2C SUB1 CSTB RPL36 CHURC1 NAE1 SEC63 HDDC2 TATDN1 RNF181 SLC40A1 BPTF CNPY3 SPARCL1 C5orf24 PRMT1 SRP9 RSL1D1 FRMD4B TCEAL7 RPL7 USP22 ARK2C KDELR2 RAD23A ERP29 LRPAP1 YWHAZ ARPC4 UBXN4 TLCD3B SF3B6 PPA1 ARF1 SPTBN1 IL6ST CORO1A CPVL CSF1R PCNA ETS2 HMGXB4 HNMT ANGPTL4 C1QBP NRXN1 TAF11 IK REX1BD C1R C12orf57 SF1 MMP2 UBE2B TSPAN4 CDCA3 CCNL1 TOMM7 JAK1 NDUFV1 THYN1 MT-ND2 TAGLN TMEM230 H3-3B PDPN MYL6 ANXA2 NOP10 MT-ATP6 BICC1 NCOR1 FOS AHI1 TSC22D3 MIF ASPM DBF4 PRMT2 CLEC7A HCLS1 SNRPB2 PHF20L1 ARL1 GPR34 CENPE CALM2 CYBRD1 RCN1 CFL1 RPL37A NCAM1 DDX46 CXXC5 GUK1 TUBB4B SCG3 SLTM LRRFIP1 BST2 RNF7 DCX CTSL RPL36AL ESD HIGD2A HSP90AA1 PMP22 BSG CNN3 ARPC2 SOD1 RBX1 COX6C HNRNPU GPR183 CLEC18A MND1 ANXA5 FKBP3 PSMA4 DUSP26 SELENOW CLU PPP1CC HLA-E RPL22L1 ZNF292 ID3 THRAP3 WEE1 DUSP1 PPIA SPART RPS5 BCHE MRPL52 CENPH HLA-C LHX8 EIF3K DYNLT1 EIF3F NOVA1 ANKRD11 PDIA4 BIRC5 SLC25A5 LTBP1 CDCA8 GAPDH DAZAP2 ARHGDIB SRRM2 NDUFB3 DNAJB6 AKAP9 HACD3 ACTR3 SRP14 RPS13 KIF5B PDK4 PDGFRA RPLP0 SUMO2 PDCD6 NDUFB9 CNBP CROCC RPL37 CCDC88A CXCL12 POLR2K HMGB1 SLC25A6 ERH RPS28 PPIG RPL23 MPHOSPH8 SLC3A2 CCNG2 VDAC3 TMEM256 SELENOP SGK1 HSPE1 CTSB SPINT2 HSPA8 HMMR PBX1 RPL39 PARP1 PPP1CB ANAPC11 ITIH2 GCA SNRPE ZBTB44 SUGP2 MDH1 RSRP1 SQSTM1 DPY30 BCLAF1 SCN7A LY86 IER2 CD3D MXD3 FXYD5 SFRP4 SEC31A STK4 PEBP1 ZC3H13 COL4A2 H4C3 GLUL ARL6IP4 ANP32A MNDA

Column: NIHMS1525286-supplement-Sup_Table_4.xlsx-G3-1-Unnamed_0
Caption: both tumor cell clusters, and non-tumor cell clusters (i.e., endothelium, monocytes/microglia, lymphocytes) (Extended Figure-6, **Supplementary Table 4**)
Genes (1792): MRLN TMEM59 RER1 TMED2 EIF1 CKS2 DAB2 PTTG1 RARRES2 CEP15 DAD1 MVP MYO1B CD81 GALNT14 LRPAP1 RANBP2 CD99 JPT1 C11orf96 CRABP2 UCHL1 CALR RHOG RAP1B CENPW GPM6A CCDC80 MEIS2 PRDX4 HEXB DUSP23 EIF4A2 TREM2 SOD2 KCNA5 HACD4 MIS18BP1 DUSP26 TRIM47 NKAIN4 MPHOSPH8 PSMB8 CHGA CAVIN1 GNG7 SUPT16H VWA1 MBNL1 FAAP20 PTPRO SERTAD1 S100A9 TMEM219 PRSS23 NEFM CSF2RA DLC1 AKAP11 PHLDA1 DKK3 RPL6 RNASE11 SPRYD7 CX3CL1 RALY SLC35F5 PDE4DIP MOB1A FEZ1 SASH1 FCER1G TMED10 CSGALNACT1 LINGO2 MANF STMN2 KIF4A RIC3 WDR1 RPA3 SCD SLC31A2 DRAM2 ITGB2 LAMTOR4 NDUFAF8 SPAG16 CITED2 SDF4 ATP6V1G2 SP100 EZR F2R WASF2 BIRC5 MYL6B SH3GLB1 AXL TMEM50A APBB2 ITGA6 HLA-DRB5 PPP1CC PTBP1 GMFG RFC3 TMBIM6 ECE1 ANKH PTGDS SAG EVA1B ZIC1 CLEC2B FADS3 EFNA1 FAU ETFRF1 TSPO2 ATF3 HYAL2 GNB3 DEK AKAP13 RTN4 CALM2 ARL6IP6 HNRNPA1 HSP90B1 CMTM3 SV2C ASS1 HLA-DMA TYMP HLA-DMB LTA4H TGFB1I1 CENPM IDI1 CCNY POMP GOLM1 BRMS1L RFK SETBP1 PKP4 DUSP6 CCND1 BRCA1 CAVIN2 FCGR3A TP53I3 IGFBP4 KIF5C RPS6 KLF3 ARHGEF12 TRIM28 CAMK2N1 KCNH2 ISOC2 EFEMP1 BCAS1 PKM MAOB DACH1 BMP2K NEUROG1 PCBP4 SMOC1 SPATS2L TMEM170A GNAS ATP5MK ARPC5 S100A13 ZBTB16 EZH2 CREG1 STX3 SSR4 GDE1 KNL1 CHMP4B VPS28 ASAP1 APOLD1 BCAM VAMP8 H2AC20 MTDH PDGFRA RAI14 IGSF6 PRKCH FGL2 DSEL SH3KBP1 LRP1 MGAT4A MZT1 PSMA7 GGH SERPINF1 PLEKHA5 PPIA SEZ6L UNC119 SYNM TACC1 RNF213 DECR1 CCDC181 CTSC CDT1 FUOM EPHA4 LIMCH1 S100A4 CADM4 RPS28 MAK CCDC50 CNOT4 GNG11 SGO1 LIMS1 TNS3 CLEC7A MYCT1 GRIA2 AAMDC SAMHD1 GPNMB LAMP1 SORL1 PPFIBP1 ADAP2 FN1 UFL1 OPTN CALR3 HES6 ITGA10 MELK ELF1 VMP1 PLCG2 IFI30 HLA-E ALDOC TYMS CENPK NME1 RMI2 SLA NDUFA5 CRAT CARHSP1 SERPINB1 TOP2A FOXP1 CDKN2A ARHGAP11B EIF4EBP1 CD4 RFC2 NKX2-2 CDC50A LAIR1 GNAI2 SLC2A1 EDNRB USP12 MSRB3 GINS2 TM4SF18 GFAP PDK4 IFITM3 IQGAP1 CDKN1A TMEM91 THEMIS2 BTBD8 TTR MPDZ PXDC1 HSPG2 CHD9 EGR2 ENO2 QSOX1 RAPGEF5 CCNL1 FOLR2 MORF4L1 ZDHHC24 FANCG RASGRP3 CHL1 TMEM123 PTAFR TMEM59L HLA-DPA1 CSPG5 MTLN KALRN PABPC4 TGFBR2 PRRX1 HAGHL COBLL1 FKBP5 SLC35F6 SLC11A1 TMED3 IFIT1 RBBP7 RRBP1 GULP1 NUDCD2 SMC4 MMP16 HSF1 HIP1R GTPBP8 H2AX C1QB IL32 ARHGAP29 LRRC8C UACA RAMP2 RAB5C C12orf57 NTAN1 MPP3 C3AR1 ITGB3BP SPARC EPSTI1 RPL14 STEAP2 CENPU SLC25A23 GSTK1 MZT2A OTULINL SH3BP5 PTPRK SAMD8 TCF19 MAP1LC3A SOX4 CSF1R TPP1 TK1 PMAIP1 FLNB HEXA PRDX5 CXXC5 RGCC RASSF2 SP110 SYNCRIP TGFBI ZFP36L1 NFIA TXNIP SNX3 C1QTNF4 ITSN2 NDFIP1 CYFIP1 DRAP1 FAM111A LUZP2 SAMD3 FMNL2 S100A16 HES4 SPEF2 NDN HAT1 NCOA7 MAPT NR4A1 ANKRD12 COMT RPL35 RPS26 CADPS2 MSMO1 PTPRC RPS7 PAWR TSPAN13 IRF9 KIFC1 UBE2E2 GTSE1 SLC39A1 CDK16 SGO2 ADGRG1 PPIB TERF2IP PDLIM2 CELF2 CRY2 DDX21 SMC2 MEOX2 PNRC1 CAPN2 FIBIN NES ATCAY CYTIP DIAPH3 CCNA2 GPR37 LY96 ESM1 MGAT1 GNA13 TCEAL7 MLLT11 SNCG ERBB4 SAMSN1 RAD51AP1 LMNB2 OLR1 PTPRF HSD17B11 BZW1 PILRA CHEK1 LNPEP ID2 BID RAB7A NREP NTRK2 ETV1 ELOVL4 ARF6 DBF4 SLC44A1 ADORA3 NDUFB3 PLEKHA1 ACTR2 KDM3B MPG ANKRD28 THY1 ABHD2 SPTAN1 APLP1 THRA NDNF PLS3 SLC7A7 ARNT2 PCLO PTPRE BGN PGAM1 PHF14 KPNB1 MCM6 TRA2B PJA2 POU2F2 GALNT10 ANO2 NFIB HSBP1L1 OSTC LAMA4 LRRC4C ARPC1B BCAT1 ABCA5 TPPP3 ADISSP TMEM200B ARPC4 CNKSR3 PCP4 NAMPT PLD3 MZT2B ARRB2 MAD2L1 BLVRA ACTR3 FNBP1 NUAK1 CYSTM1 F13A1 ARHGDIB PRAF2 H2AC6 CAVIN3 SLC25A4 PRC1 HELLS SLC40A1 LITAF RBP1 ARL4D CMTM5 PBK PDLIM4 STAMBP MVB12A HMMR FUS TRAM1 ZNF706 ZNF397 PLPP4 ZIC2 N4BP2L1 WAS SERPINH1 LAPTM5 SPCS2 TRIP6 TIMP1 SH3BGRL IVNS1ABP GASK1B IFITM2 INSR TNR COX17 CYFIP2 DIXDC1 NNAT TPM3 ANXA7 IGFBP6 RBPJ DMD PAQR4 ADIRF LSM3 ARHGAP18 KNSTRN TENM1 PLEKHB2 SNX5 TNFSF13B OXR1 NCF2 SRSF9 HCST ENOPH1 HMOX1 CDCA4 CTHRC1 SRSF7 CYBB CACNA2D1 DENND5A GALNT18 CLEC14A CCNB2 CD37 JAK1 METRN TALDO1 TYROBP CD44 PLEKHB1 IFTAP ARHGEF10 CCSAP FNDC4 PON2 LY86 PPP1CB RPL13A TUBA1A APBB1IP BRI3 GNS MT-ND1 RAB2A DNAJB4 VSTM2L MT-ND2 CCND2 TPH1 TUBA4A IFI27 GNG12 NOSTRIN CD82 CTNNA1 USP21 PDE6A HDLBP MMP24OS GNGT1 TCEAL6 EGFL7 GPR34 NUSAP1 ZMAT3 SLC17A6 CD14 TAGLN2 CLU DRAXIN NSD2 APOD NDST1 TAGLN WDR54 CPM VPS13C BSG SELENOK FAIM2 CASK PDIA3 SRRM3 CDC45 DZIP3 PCOLCE2 UBE2C NOP10 TGFBR1 PCNA FNDC3B DCK GABRA1 MPP4 GUK1 CLDND1 SKAP2 MAP1LC3B WDR11 GATM FCER1A CDKN2C CIAO2A MAN1A2 SPCS3 PSMB9 CKAP2L TENM3 CEBPB DIRAS2 SEMA3E BEX1 OLFML3 RGS19 CD34 CLTB ZFHX4 CAPNS1 CTSL B3GNT5 NANS RNASEH2C MCM4 OTX2 BARHL1 CMPK1 CNP FILIP1L VSIG4 PTPN12 NAPEPLD CCL14 BTG3 RAB3IP RPL9 RBM47 EFNB3 FUCA1 RCVRN UNC5D LRP10 ENG SSBP2 HMGN5 CPEB4 OAZ1 H3-3A CSTA TPD52 CRIM1 PRR11 CIB1 SFPQ ESRRG KAZN FCGR2A SOD1 YPEL3 BTG1 GLS NCAPG OCIAD2 RNF7 MAL2 STXBP2 MPHOSPH9 TCF7L2 SDF2L1 NAAA PSAT1 DNAJC9 TMOD2 RFXANK TNS2 PCK2 MCAM SEL1L PAM TMT1A MPZL1 GABARAPL2 OLIG1 NEK2 KIF22 VAPA OLFM3 PPP1R15A KIF23 PTTG1IP MFGE8 FGFR1 AKAP12 ABHD12 TRAF4 MDH1 STK17B SYNE1 DDX31 PRMT9 CDH2 RNF181 LGMN GNG3 TOMM7 ABCG2 TMEM70 ADD3 RFC4 TNFRSF1B PLIN2 GRIK4 ABHD14A CLDN5 GNG13 CREB3L2 S1PR1 TM6SF1 FHL1 MLLT3 SPRY1 RPL13 SLC38A2 NUF2 EPHB2 SCAMP1 WDR76 CNTN4 MPPED2 SRARP RTF2 NINJ1 RAB10 BLVRB IFNGR2 HOXC8 SESN3 HEPN1 SMCO4 EMC7 PLEK CAPZB SAE1 SERPINE2 PLTP GYPC LGALS1 ZFHX3 GPR183 CHCHD7 PLK2 ADGRF5 CFLAR PYURF KLHL5 TMEM100 NPL RAB3A TNIK STMN4 PHGDH MIF4GD CAPG AAK1 NDRG2 MFAP4 TTYH1 HOPX CBR1 COPS9 CTSH LDLRAD3 ID3 PLOD2 CD84 ARL2 NUDT1 PGF LCP1 BACE2 MTHFD2 ELL2 NR4A3 SLC25A39 ANTXR1 ABHD17A RNF13 WIPF1 ARL5A ABI1 PTPRB PLLP LAT2 S100A11 VASH1 MCM3 ELMO1 LHFPL6 TFRC CTSZ SHISA4 SSPN DDAH1 CNGA1 ATP1B2 MGAT5 MIEN1 TTLL7 ATAD2 RPS23 AHNAK NAV1 PSMC4 LY6E COA4 SNX31 CASP4 SERP1 ARHGAP21 TSPO RPL7A EFCAB14 WSB1 CTTNBP2 MLEC ABLIM1 CENPN SMC1A EHD3 CORO1B CTNNAL1 REV3L SPC25 GIMAP4 CAMK4 OAT RCOR2 PPP2R2B MATN2 MT1E ERC2 NCOA4 BASP1 FSCN1 TAX1BP3 ARL2BP FCGRT SERPINA1 RDX CKAP5 RALYL LIMA1 DOCK6 FOSL2 MYO10 EVI2B SKIL LPAR6 MYH9 PPT1 SEC14L1 TGOLN2 EMP2 TULP1 MAZ SOCS3 PTPRN2 RPL41 TRPM3 COX7A1 RPL22L1 TNFAIP3 SYT1 ATOSA SINHCAF MGMT MAPRE1 SEC24D NTN4 GIMAP7 STAT1 H2AZ1 SLC4A7 COL4A1 RAD51C MAP1B SMTN OGFRL1 ARHGAP11A HES1 CYC1 FAM89A RPL23A COX4I1 PDIA6 DGKB CAST TUBB2B RNASE1 DTYMK SMAD1 BTG2 SPATC1L HEPACAM STXBP1 FANCF FADS1 SYAP1 COL4A2 QKI HTRA1 ANK3 RCAN1 TNFRSF21 PTP4A1 ATAD5 PXDN ALCAM RAP1A ITGB1BP1 FEN1 TWF2 SELENOW ATP1A1 OSTF1 TF FLNA ZC3H6 GUSB EIF4A3 SIRT2 BCL2A1 LGALS3 SPINT2 NLRP3 NAGK DAAM1 TMEM165 RBFOX2 GFOD1 MRPS18A MS4A7 CCNH MAT2A AOAH GTF3A FLRT3 PBX1 PAIP2 RAB13 MAP3K8 ITM2A MSN ENDOG FAM114A1 KIF20B ARID1A UBALD2 DNASE2 DPP7 ACSL1 ELOB BCHE ANKS1B ACTG1 FGF12 AIF1 GPR155 STX11 IPO11 TAP1 DNMT1 ENAH RPL37 MPC1 REEP3 MCM10 CTSS ANGPT2 CHMP1B ITGAV MIMS1 LHFPL3 CD68 TUSC3 C21orf58 CD69 ATP6V1F BRD3OS TNFRSF4 SIGIRR RNF145 TNFRSF1A BHLHE22 CLMN HIRIP3 C1orf198 PARP9 MAF BEX5 STAT3 RPS5 SNAP25 HLA-DQA2 INSIG1 DAZAP2 GLUD1 APOC1 GAB1 MFSD1 FZD4 TMEM204 TMEM242 CKLF SELENOT CH25H TACC3 DEPP1 MT3 MATK HNRNPUL1 HIF1A PARP14 EEF1D PLIN3 RAB31 CCNB1 SPI1 PDIA4 IDH2 RPL27A DNER SORT1 FRMD4B FSTL1 CARD16 PPM1G NHERF2 PTMS TAPBP GPR65 GLIPR1 NUPR1 C1QA TRIM22 SLC3A2 ID1 TSPAN15 CD163 AGRN YPEL2 HNMT PSMD6 SRPK2 PLP2 SAC3D1 COX5B MOK KRCC1 PACC1 TRIM2 PDCL UPP1 ALDOA MT1F CENPF C9orf78 SCG2 BTBD3 CHAF1A RNASE6 GADD45G CSRP1 ORAI2 LMNB1 AP1B1 CD302 CCL3L1 PRDX3 CD86 EXOSC8 TFPT TAGLN3 RSU1 C1orf54 ELOVL5 MYBL2 CXCL16 ANGPTL2 ITGA5 PLA2G4C PLP1 DOK6 PHF19 LSAMP DTL SLC1A3 KLF9 P4HA1 MYO6 RHOC IL13RA1 COL18A1 PLXDC2 ELAVL3 CAV1 TBXAS1 RGS10 SRSF2 MGAT4C DDX39A XBP1 ITPRID2 KHDRBS2 GSTO1 MXD3 RCN1 GSTT1 CLIC4 DHFR CDH8 PMP22 CADM3 TRAPPC6A HMGCS1 UBE2T PLOD1 ARL4A CALHM6 ATP5F1A CENPH BLOC1S1 TTC9B LIG1 KIAA1614 RB1 STX4 LST1 SLAIN1 SERPINB9 APLN TAFA4 MSRA DHRS3 RPL8 TMEM109 MINDY2 GCC2 A2M UBE2L3 CEND1 CSRP2 HOXA7 SLC18B1 REEP2 CHLSN FBXO2 TNRC6C CASP1 VWF SELENOS ENTPD1 DNM3 ATP5ME EMC10 C3 SYPL1 CA11 CKAP2 CNPY3 GLIPR2 ORC6 GABBR1 KLHDC8A FOXN3 HACD3 BCL7C AANAT RRM2 CBX6 UXS1 NAA20 GMNN CAP1 MGP MSMP MTUS1 CDC20 OLIG2 COL9A3 TMEM134 NCAPH2 BEX3 IGF1 EDN1 ROGDI CMIP RNH1 EHD4 BST2 KMT5A STX7 IL18 RAX2 VCL SIVA1 SNX6 RAB11A IPCEF1 VMO1 CAT C1orf162 PLPP3 CEP164 SERPINI1 TEX30 NFIX SRGN FXYD5 SMARCA2 MAD2L2 MKI67 MEF2A DLGAP1 BAG1 HOXA10 CREM EFEMP2 OSBPL1A LRR1 UNG QDPR PLPPR1 RNASEH2A IGFBP7 CD47 OST4 SCRG1 APOE FEZ2 PDLIM7 SLC16A3 EEF1A1 CCN1 SLC7A1 NRL IER3 CYYR1 PLAUR C5AR1 GNPTAB VAMP3 CFD HPCA SPP1 GNB5 RPS18 SCG5 PSME1 TM9SF3 PYCARD CXCR4 HCLS1 ACTN4 ZFAND5 PNKD PREX2 MSR1 SOX11 TSPAN6 RASSF4 BAALC PFKL SULF2 GJA1 OXLD1 ARMCX3 ESAM FAM43A PAGE2 ECSCR CLIC1 LASP1NB RPL34 MYL6 CPLX4 PRR13 PPIC PODXL RILPL2 KPNA2 SLC29A4 NACC2 SPAG5 ROBO4 MECOM MT1M IFNGR1 ROM1 ENPP2 CES4A ICAM2 MDK TRIM58 DUSP2 COX5A H2AJ GPR162 HOOK3 STK4 H2BC21 GRIA1 FAM169A C1QC N4BP2L2 EVI5 SLC35F1 BLOC1S2 HLA-DQB1 LTC4S TMEM14A PDLIM1 RACK1 ENO1 BCAP29 ARLN PTPRD COX7B RPN2 NECTIN2 DPYSL2 CXCL8 MAGOHB PRCD ADGRL4 HCK SCPEP1 DPYSL3 SFT2D1 FBXO5 LCP2 LSP1 CEBPD HPGDS MRPL16 PA2G4 PRL RPS3A CD164 WLS JAM2 TGFBR3L HEG1 ZC3HAV1 LDB2 NDUFB9 MRTFB IL1RAP RGS2 RPA1 EFR3A PDGFB LYZ APRT IRF7 MAPRE2 NMRAL1 YBX3 SERPINB6 CDH5 WARS1 CHN2 FBXO32 E2F3 CCL3 S100A1 KIF2C TM4SF1 ANXA1 FXYD6 ARID4A TIMP3 SCAMP2 KDELR2 PTGER4 TSC22D4 SYNGR2 S100B LPCAT2 VSIR GNAQ IFI44L HIKESHI NRXN2 SNX10 NFE2L2 BIN1 COX14 SPOCK2 ZYX MPZL2 LIPA JOSD2 RPS25 RPL36A ARL6IP1 HEBP1 PCDH17 MAFF LMNA WWTR1 FYB1 ECHDC2 NRN1 MS4A6A CD83 TBC1D12 YWHAB CABP2 ATXN7 SPC24 CDC42EP1 EPHA2 ETS2 XRCC2 CD300A SQOR CDK1 DCLK1 HTATIP2 HBEGF HADHB HLA-DRA RPS11 RNF149 CLSPN TKT MARCKSL1 DPP6 MNDA ADM PALLD GPSM3 MSH6 EMP3 ATP6AP2 CMC1 RNF19A SCN3B PRIM1 HLA-DQA1 SERP2 PDE6G PPP2CB MTCH1 UBL3 PRKACB M6PR ARHGAP28 PLSCR1 HLA-DPB1 RAB9A DUSP12 LILRB4 CDCA8 MEF2C REXO2 CXADR RAB5A PLXDC1 CDC25C NABP1 PTPN6 ACSL3 HLA-DRB1 HNRNPF CALCRL FOXP4 RDH11 LAP3 CIRBP CEP152 SHROOM4 NME4 PREX1 HSPE1 APP CTSA TIMP2 RAB20 LBH ISG15 MCM5 CMC2 LAYN IRS2 LIFR LBR ASAH1 LAMP2 CA4 KIF14 DUT ATP2B1 IFT25 CHGB SAPCD2 GINM1 SCARF1 NFKBID FOXM1 NENF MYLK RAP2B TNFRSF12A UNC93B1 TCEAL2 DDRGK1 FANCA THBS1 LDHA LAMTOR1 RETREG1 VAMP5 LYSMD2 OSM SMAP2 KIF11 ABRACL MRPL43 LGALS9 RPS27A CNRIP1 SGCB PRCP P4HB GLRX FABP7 VAMP2 SGMS1 RFLNB ABI3 COL9A2 EML3 FILIP1 RGS3 CAV2 ATP6V0E2 AP2S1 SLC38A1 GGCT CDH12 TFPI RRM1 SMARCD3 CD53 STAB1 ABCB1 MAST4 CDCA7 SNRPB MYDGF UBE2L6 NUDT16 SPATA6 TLN1 EMP1 MAP1A NUP62 ZFP36L2 TMEM98 MAB21L1 GOLIM4 SPARCL1 MNS1 ACOT11 CHCHD10 SHISA5 DOCK8 EEF2 TROAP TPX2 GLTP AMER2 PSMA4 CDCA5 PRDX1 FAM111B CA2 CORO1A ATG3 EIF3E NMB ALDH2 PHACTR1 IL1B PSMC3IP MIF SOX2 WEE1 LAMC1 PPP1R18 IRF8 ACAA2 ZCCHC24 NRP2 CTXN1 FAM171A1 EPAS1 DLGAP5 RDH12 NDC80 CPVL NRSN1 H1-10 PIM3 GAPDH LARP6 IFI6 ZWINT MS4A4A CCL4 CYBA PCBP1 TMEM233 GPC6 RBM17 HMGA1 SEMA5A COL12A1 MAFB IER2 TMPO KCNB1 RGS1 ADI1 SST ECT2 EPB41L2 IL6ST TMX1 AURKB SLCO2B1 BARD1 NECAP1 MT1X SELENOP CCN2 TIE1 SEC61A1 PLXND1 RIN2 TIMELESS NUCB1 CTDSP2 CD93 CELF4 PLAAT3 ZIC4 SNCA PLAAT4 SPECC1 FCGR1A ACAP2 ASPM ALOX5AP SHKBP1 GUCY1A2 NOTCH4 TCN2 BCAN AGTRAP ANXA11 PDCD6 SKP2 TMEM97 BRCA2 ASPH LEMD1 BEX2 UBE2D3 AIF1L ITM2C UTRN EVI2A GCA KLF4 WBP2 NCF4 SPART RD3L FKBP10 CMTM7 S100A10 COX6C ASF1B ZDHHC14 PRXL2A CDKN3 EIF2AK2 FAM171B SSR3 PCDH9 GADD45B DCBLD1 PFDN5 HAVCR2 PSIP1 PMP2 POLD4 PLD4 TGFB3 RPGR CPNE4 ATOX1 CDC6 PDE4B IGFBP5 RAB32 CDCA3 IFI16 SHFL PRKAR1A LYPD1 LRRFIP1 FAM234B TIPE1 NTM MRPL12 MIS18A CADM2 PKMYT1 SMIM30 MAGI1 CHN1 IFRD1 TBCA SLBP RTRAF COXFA4 TMSB10
